Gene lists read by software from the paper's tables and supplementary files (Rummagene). Names were converted to human gene symbols, whatever the organism studied; row order is not kept.

Genes (9): ADGRG1 ANK1 GNG7 MCF2L PCNT RASGEF1C RGMA RHBDF2 SPG7
Column: 13148_2020_Article_944.nxml--Gene_annotation
Caption: with pathology in the STG passing Bonferroni correction threshold of 6.79 × 10–8, including cg**2**  Replicated DMPs associated with Braak stagep valueTPRG1;TPRG1-AS1RASGEF1CHOXA3;HOXA-AS2;HOXA3ANK1MCF2LRGMAGPR56SPG7RP11-961A15.1RHBDF2GNG7PCNT

Genes (10): ABCA7 ARMC10 CPLX2 DDAH2 HOXA5 PALMD RAC1 SIAH3 SOCS2 SSPN
Column: 13148_2020_944_MOESM2_ESM.xlsx-ST_1-Unnamed_2
Caption: for the same probes in the IFG (r = 0.50, p = 0.03) (Fig. **2**)  Additional file 2. Supplemental Tables S1–S7

Genes (93): ACSM6 AKAP6 ALDH3A1 ALOX12 ARPC1B ASPNAT ATL1 ATP5MC2 BCL7A BMERB1 CACNB2 CCNL1 CD82 CDC42EP2 CENPX CFAP92 CHID1 CNN2 CPEB4 CREB5 CRTC1 CYTH1 DDAH2 DDR1 DNAH10 DNAJC22 EML2 EN2 EYA4 FBLN2 GDF6 GPR137B GRIK5 H1-8 H4C9 HOXA3 HOXA5 HOXD3 IDUA ISL2 ITIH5 KIAA0930 LARP1 LIG4 MAFB MCF2L MTMR11 NAV2 NCOA1 NRROS NUTF2 PALM PARS2 PIWIL1 POLRMT POMC PPFIA3 PPP1R11 PRR15 PTGR3 RALA RASSF1 RGMA RHBDF2 RHOB RIPOR2 RNF138 RPTOR RSPH6A RTEL1 S1PR4 SCRT2 SEMA3G SLC15A4 SLC43A1 SLC6A12 ST7 STAU1 TFAP2E TSPAN2 TUBB6 UCN VAX1 VAX2 VSIR YWHAB ZBTB20 ZNF273 ZNF577 ZNF608 ZNF688 ZNF718 ZNF875
Column: 13148_2020_944_MOESM2_ESM.xlsx-ST2A-Unnamed_5; 13148_2020_944_MOESM2_ESM.xlsx-ST2A-Unnamed_6
Caption: for the same probes in the IFG (r = 0.50, p = 0.03) (Fig. **2**)  Additional file 2. Supplemental Tables S1–S7

Genes (122): ABR ADCY7 AGAP3 ALDH3A1 ANKDD1A ANO2 ARHGAP30 ARPP21 ARTN ASPNAT ATOSA ATP2A3 C1GALT1C1L C3 CAMTA1 CD82 CDKN2AIP CERKL CLDN5 COL6A3 CPEB4 CRTC1 CUX1 CUX2 CXXC5 CYFIP1 DDAH2 DDX43 DIP2A DTX1 DYSF ENGASE ERGIC2 FBXL14 FUT4 GARIN1B GAST GDF2 GP1BB GPR68 GRAMD2A HILPDA HLA-DPA1 HOXA2 HOXA3 HOXA5 HOXB1 IGLL1 IGSF9B INSYN2A JAKMIP1 JMJD1C KCNE4 KLC2 KLK7 LHX6 LMNB1 LRAT LRRC14B LYPD1 MAFG MAS1L MCF2L MSANTD2 MSX1 NADSYN1 NAPRT NR1H3 NTMT1 OBI1 OSBPL11 PACSIN1 PALMD PARS2 PDGFRB PRR15 PSMB9 PTGR3 PXDNL RABGAP1L RAI1 RARB RBBP8NL RGMA RHBDF1 RHBDF2 RNF130 RNF166 RNF39 S1PR4 SDSL SERPINF2 SHANK2 SHH SKAP2 SLC15A4 SLC16A3 SLC4A4 SMG9 SPEG SRP19 STK32C STRA6 STYXL2 SYTL3 TEX22 TLE2 TLR3 TMEM240 TNFRSF18 TSTD1 UCP1 UPP1 UXS1 VSIR VSTM4 VWA5B1 WNT5B ZNF273 ZNF385A ZNF573 ZNF727
Column: 13148_2020_944_MOESM2_ESM.xlsx-ST2B-Unnamed_5
Caption: for the same probes in the IFG (r = 0.50, p = 0.03) (Fig. **2**)  Additional file 2. Supplemental Tables S1–S7

Genes (122): ABR ADCY7 AGAP3 ALDH3A1 ANKDD1A ANO2 ARHGAP30 ARPP21 ARTN ASPNAT ATOSA ATP2A3 C1GALT1C1L C3 CAMTA1 CD82 CDKN2AIP CERKL CLDN5 COL6A3 CPEB4 CRTC1 CUX1 CUX2 CXXC5 CYFIP1 DDAH2 DDX43 DIP2A DTX1 DYSF ENGASE ERGIC2 FBXL14 FUT4 GARIN1B GAST GDF2 GP1BB GPR68 GRAMD2A HILPDA HLA-DPA1 HOXA2 HOXA3 HOXA5 HOXB1 IGLL1 IGSF9B INSYN2A JAKMIP1 JMJD1C KCNE4 KLC2 KLK7 LHX6 LMNB1 LRAT LRRC14B LYPD1 MAFG MAS1L MCF2L MSANTD2 MSX1 NADSYN1 NAPRT NR1H3 NTMT1 OBI1 OSBPL11 PACSIN1 PALMD PARS2 PDGFRB PRR15 PSMB9 PTGR3 PXDNL RABGAP1L RAI1 RARB RBBP8NL RGMA RHBDF1 RHBDF2 RNF130 RNF166 RNF39 S1PR4 SDSL SERPINF2 SHANK2 SHH SKAP2 SLC15A4 SLC16A3 SLC4A4 SMG9 SPEG SRP19 STK32C STRA6 SYTL3 TEX22 TLE2 TLR3 TMEM240 TNFRSF18 TSTD1 UCP1 UPP1 UXS1 VSIR VSTM4 VWA5B1 WNT5B ZNF273 ZNF385A ZNF573 ZNF722 ZNF727
Column: 13148_2020_944_MOESM2_ESM.xlsx-ST2B-Unnamed_6
Caption: for the same probes in the IFG (r = 0.50, p = 0.03) (Fig. **2**)  Additional file 2. Supplemental Tables S1–S7

Genes (30): ASPNAT ATP2A3 C3 CAMTA1 CD82 CLDN5 CPEB4 CUX2 CXXC5 DDAH2 DDR1 DIP2A HLA-DPA1 HOXA2 HOXA3 HOXA5 HOXB1 LHX6 MCF2L PARS2 RGMA RHBDF2 RHOB S1PR4 SHH SLC15A4 SLC16A3 SMG9 STYXL2 ZNF385A
Column: 13148_2020_944_MOESM2_ESM.xlsx-ST3A-Unnamed_5
Caption: for the same probes in the IFG (r = 0.50, p = 0.03) (Fig. **2**)  Additional file 2. Supplemental Tables S1–S7

Genes (29): ASPNAT ATP2A3 C3 CAMTA1 CD82 CLDN5 CPEB4 CUX2 CXXC5 DDAH2 DDR1 DIP2A HLA-DPA1 HOXA2 HOXA3 HOXA5 HOXB1 LHX6 MCF2L PARS2 RGMA RHBDF2 RHOB S1PR4 SHH SLC15A4 SLC16A3 SMG9 ZNF385A
Column: 13148_2020_944_MOESM2_ESM.xlsx-ST3A-Unnamed_6
Caption: for the same probes in the IFG (r = 0.50, p = 0.03) (Fig. **2**)  Additional file 2. Supplemental Tables S1–S7

Genes (42): ASPNAT ATP2A3 C3 CAMTA1 CD82 CLDN5 CPEB4 CREB5 CUX2 CXXC5 CYFIP1 CYTH1 DDAH2 DDR1 DIP2A EML2 FBLN2 FBXL14 GP1BB HLA-DPA1 HOXA2 HOXA3 HOXA5 HOXB1 LHX6 LMNB1 MCF2L NRROS PARS2 RGMA RHBDF2 RHOB RPTOR S1PR4 SHH SLC15A4 SLC16A3 SMG9 ST7 STYXL2 TFAP2E ZNF385A
Column: 13148_2020_944_MOESM2_ESM.xlsx-ST3B-Unnamed_5
Caption: for the same probes in the IFG (r = 0.50, p = 0.03) (Fig. **2**)  Additional file 2. Supplemental Tables S1–S7

Genes (41): ASPNAT ATP2A3 C3 CAMTA1 CD82 CLDN5 CPEB4 CREB5 CUX2 CXXC5 CYFIP1 CYTH1 DDAH2 DDR1 DIP2A EML2 FBLN2 FBXL14 GP1BB HLA-DPA1 HOXA2 HOXA3 HOXA5 HOXB1 LHX6 LMNB1 MCF2L NRROS PARS2 RGMA RHBDF2 RHOB RPTOR S1PR4 SHH SLC15A4 SLC16A3 SMG9 ST7 TFAP2E ZNF385A
Column: 13148_2020_944_MOESM2_ESM.xlsx-ST3B-Unnamed_6
Caption: for the same probes in the IFG (r = 0.50, p = 0.03) (Fig. **2**)  Additional file 2. Supplemental Tables S1–S7

Genes (13): CD99 CHST1 EEF1A2 JPH4 KDM5C MAN1C1 MAPK8IP2 NDUFV1 PDE2A SEPTIN5 SNAP25 SNAP91 TSPOAP1
Column: 13148_2020_944_MOESM2_ESM.xlsx-ST_7-Table_S7_A_list_of_CpG_probes_and_mRNA_transcripts_correlated_or_anti-correlated_with_the_query_probe
Caption: for the same probes in the IFG (r = 0.50, p = 0.03) (Fig. **2**)  Additional file 2. Supplemental Tables S1–S7

Paper: PMC7568396
